Paper: PMC11913887
Gene lists read by software from the paper's tables and supplementary files (Rummagene). Names were converted to human gene symbols, whatever the organism studied; row order is not kept.

Column: JEV2-14-e70052.nxml-TABLE_1-Target
Genes (8): AQP1, CD63, CD81, CD9, CHRM3, FCAR, SLC16A1, TSPAN18

Column: JEV2-14-e70052-s006.csv--hgnc_id; JEV2-14-e70052-s006.csv--symbol
Genes (291): ABHD14B, ADI1, AGBL3, AJM1, AKAP13, ALMS1, AMPD3, ANAPC10, ANKS3, ANXA5, AP3B1, APEX2, AQP1, ARFGAP3, ARFGEF2, ARHGAP12, ASAP3, ASS1, ATXN7, ATXN7L2, BANP, BCL2L10, BEND4, BHMT2, BIRC7, BLM, BLOC1S5, BTBD9, BTG4, C10orf90, C16orf86, C1QTNF6, C5orf22, C5orf34, CA13, CABP4, CACNA1C, CACNB1, CAGE1, CBY1, CCDC172, CCDC197, CCDC69, CCL28, CCNL1, CD2AP, CD2BP2, CD63, CDC25C, CDKN2D, CDNF, CDR2L, CEMIP2, CENPS, CEP250, CEP57L1, CEP97, CFAP92, CHKB, CHMP6, CHRM3, CLBA1, CLEC4D, CLIP2, CLSPN, CLVS2, COL15A1, COL18A1, COL28A1, COL4A1, COL6A6, COLQ, CUEDC1, CXCL13, DCAF12, DCTD, DEFB1, DLST, DNAH1, DNAH5, DNAJA1, EDIL3, EEIG1, EID1, EIF2AK2, EIF5A2, EIF5AL1, ELN, EME1, EP400, EPB41L4A, ERF, EVPL, EVPLL, EXOSC5, FAAP20, FAM114A1, FAM114A2, FAM186A, FAM222B, FBRSL1, FBXO34, FCAR, FGD6, FGF1, FGF20, FHOD3, FLACC1, FUS, GAS7, GIGYF2, GPATCH11, GPRASP1, GPRASP3, GRP, HCLS1, HHLA1, HNF4A, HOMER2, HOMER3, HPSE, HSF2BP, IFRD2, IFT81, IL17RE, IL22, IL22RA1, IP6K1, IQCC, ITIH5, JCAD, KAT14, KBTBD7, KCTD18, KIAA1614, KIF5C, KLF8, KLHDC7B, KXD1, LCK, LENG1, LGALS3BP, LIG3, LIMCH1, LMOD2, LRTM3, LY6K, MAGEA1, MAGEC2, MAPK12, MAPKAPK3, MARVELD3, MAST1, MAST2, MAST4, MIA3, MIS18BP1, MMP7, MSX2, MTIF2, MUC3A, MYOM2, N4BP3, NBEAL2, NCKAP5L, NDUFAF4, NFKB1, NFKBIE, NR2C2, NRARP, NUPR1, NVL, OCLN, PADI2, PAK4, PARD3, PARD6B, PARP1, PDCD6, PDE10A, PDRG1, PEAK1, PFDN6, PFKFB4, PHF24, PHLDB2, PIWIL3, PKD2, PKLR, PLEKHS1, PLK2, PMVK, PPP1R14D, PPP1R7, PRDX6, PREB, PRMT3, PTEN, PTPN1, PTPN21, PTX3, R3HDM1, RAB11A, RAB3B, RANBP1, RANGAP1, RFX5, RIC8B, RIPK3, RNF135, RNF141, RNF38, RNF40, RSPH4A, RYR1, S100A13, SAGE1, SART1, SBSPON, SEC31A, SELENOH, SEPTIN9, SERPINB5, SH2D4B, SHANK1, SHISA5, SHMT2, SHPRH, SHROOM3, SIK3, SLC16A1, SLC19A1, SLC51B, SLC5A5, SMARCA2, SNAP23, SNAP29, SNX2, SNX33, SOWAHB, SOX2, SOX7, SP7, SPAG7, SPATA31G1, SPRED2, SPRR1B, SSC5D, STARD3, STK33, STX2, STX7, STXBP3, SUGP1, SYTL1, SYTL4, TBC1D22B, TBC1D28, TBR1, TCERG1, TCOF1, TIGD1, TIPE2, TMOD4, TOMM20, TSHZ2, TSPAN7, TSPAN8, TTC21A, TTLL6, UCK1, UMAD1, VAMP4, VPS28, VPS37A, VPS41, VTA1, WDR46, WDR54, WHAMM, WHRN, WRN, ZBED5, ZBTB48, ZBTB7C, ZC2HC1B, ZC3H12D, ZNF608, ZP3, ZRSR2, ZSWIM3

Column: JEV2-14-e70052-s001.xlsx-Sheet1-symbol
Genes (39): AJM1, ANKS3, BIRC7, BTG4, CAGE1, CCDC172, CCDC197, CDC25C, EVPL, EVPLL, FAM186A, HNF4A, IL17RE, IL22RA1, KIAA1614, KLHDC7B, LCK, LMOD2, MAGEA1, MAGEC2, MARVELD3, N4BP3, NFKBIE, PIWIL3, PKLR, PLEKHS1, PPP1R14D, RNF38, SAGE1, SERPINB5, SHANK1, SLC51B, SLC5A5, SOWAHB, SP7, SPRR1B, SYTL1, TBC1D28, TMOD4

Column: JEV2-14-e70052-s004.xlsx-Sheet1-hgnc_id; JEV2-14-e70052-s004.xlsx-Sheet1-symbol; JEV2-14-e70052-s004.xlsx-Sheet1-ensembl_gene_id
Genes (57): AKAP13, AQP1, ASAP3, BEND4, BHMT2, BLM, C10orf90, C5orf34, CABP4, CACNA1C, CCDC69, CHRM3, CLVS2, FBXO34, FCAR, FGD6, FGF1, FGF20, FHOD3, GAS7, GPRASP1, GPRASP3, HCLS1, HOMER2, JCAD, MIS18BP1, NDUFAF4, NFKB1, NRARP, NUPR1, OCLN, PAK4, PARD3, PARD6B, PDE10A, PFDN6, PHF24, PHLDB2, PLK2, PRDX6, R3HDM1, RAB3B, RIPK3, S100A13, SHROOM3, SLC16A1, SOX2, SOX7, STK33, SYTL4, TBR1, TIPE2, TOMM20, TSHZ2, TSPAN8, ZBTB7C, ZC3H12D
